Source: Rummagene, which extracts columns of genes from supplementary tables. Genes are given as human symbols even where the study used another organism, and not in the table's order.

Genes (18): EPB41L4B TFRC NLN CDC6 CDC20 NETO2 AK4 STC2 DTL CCL20 MTHFD2 TXN NME1-NME2 DGAT2 CHEK1 TRNP1 DNAJC12 MCM10
Column: 41435_2020_118_MOESM11_ESM.xls-Sheet1-ensembl; 41435_2020_118_MOESM11_ESM.xls-Sheet1-symbol
Caption: an important factor initiating DNA helicase activity and replication (Fig. 3D and Supplementary Table S**4**)  Suppl. Table 4

Paper: PMC7785515
